Paper: PMC12332167 (part 1 of 3)
Gene lists read by software from the paper's tables and supplementary files (Rummagene). Names were converted to human gene symbols, whatever the organism studied; row order is not kept.

Column: 262_2025_Article_4102.nxml-Table_6-Gene_name
Genes (21): SELL, LTB, PABPC1, DUSP2, SC5D, P2RY8, CCR6, LMNA, PLAC8, CRYBG1, FAM177A1, ASPM, EMP3, S1PR1, IL7R, CD83, KLF3, TCF7, GPR183, CCR7, CD55

Column: 262_2025_4102_MOESM1_ESM.xlsx-Supp_T1-Lowery_NeoTCR4
Genes (39): LBH, PDCD1, DUSP4, CTSB, HMOX1, LAG3, LIMS1, CXCR6, IGFLR1, STING1, TIGIT, ACP5, IFNG, ADGRG1, GALM, PCED1B, ENTPD1, ADI1, SECISBP2L, ELMO1, MIS18BP1, MYL6B, ITGAL, CD4, CCDC50, ETV7, MAF, TOX, PPT1, CXCL13, TNFRSF18, BACC1, SLA, AHI1, BATF, CORO1B, NMB, MAL, YPEL2

Column: 262_2025_4102_MOESM1_ESM.xlsx-Supp_T1-Lowery_NeoTCR8
Genes (236): IFI35, SNAP23, CD27, CRIP1, CTNNB1, CCM2, ITGB7, PDIA4, NUDT5, PLPP1, ERN1, IGFLR1, ARHGAP9, ADGRG1, RAB27A, ASB2, MTG1, TRAF3IP3, OXNAD1, TRIM21, ATP10D, ALOX5AP, CLIC3, IL2RB, SASH3, GOLGA8B, CXCL13, ACO2, VAMP5, TSPAN14, IFI6, ID2, TESPA1, PDCD1, RASAL3, GSDMD, SYTL3, ARPC1B, NLRC3, GLO1, PCID2, LRRN3, ITGAE, CARS1, CD9, FKBP1A, ETFB, PDIA6, BST2, NCF4, CTSW, DAXX, DNPH1, EIF4EBP1, AIP, CCDC69, LCP2, NEK1, BTN3A2, CCPG1, LSM2, GRAP2, SLC1A4, NDFIP2, CD2BP2, ITGA1, TMEM14A, CUEDC2, DUSP4, LYST, HLA-DMA, MPST, ARL3, CD8A, MLEC, CASP1, TIGIT, PYCARD, RBPJ, ABTB1, STAM, MYO1G, IL4R, UCP2, PHPT1, ILK, SMC4, HSBP1, KLRB1, RHOC, CALM3, ACAA2, PTMS, MCM5, ECH1, CALHM2, MYO1F, SLF1, CALCOCO2, THEMIS, SH3BP1, DYNLL1, CDK2AP2, CD70, ZGPAT, HMGN3, PIN4, CARD16, C12orf75, TADA3, GPR25, ACP5, GNLY, HM13, IL16, SLA2, C14orf119, TSEN54, HCST, SAMSN1, CHST12, ABI3, LMO4, SLAMF1, PLSCR1, ARRDC1, CD63, HLA-DPA1, IL27RA, MRFAP1L1, DAPK2, NKG7, PTTG1, TNFRSF1A, C22orf39, CDC25B, CAPN1, GZMA, HTRA1, MIS18BP1, POLR3GL, LAG3, YPEL2, LAYN, MOB3A, EFHD2, HMOX1, PLEKHO1, HADHB, ISG15, PLEKHA1, PRF1, HOPX, SYNGR2, LPCAT4, GIMAP1, APOBEC3G, RBM4, PLEKHF1, TNFRSF1B, ARL6IP1, GSTO1, GNPTAB, PCED1B, SLFN5, SKA2, GPR68, CD8B, NELL2, HDLBP, CSNK2B, JAML, MAP4K1, CXCR6, SP140, APEH, PRDX3, AKNA, HLA-DRB5, ITGB1, EIF4A1, CCDC85B, GALNT2, SIT1, GIMAP6, NDUFA13, TSG101, LBH, COMMD8, CTSC, ASF1A, SDHA, PPM1M, STXBP2, CD82, PLAAT3, CCS, PTPN6, TMEM204, BACC1, CST7, ORAI3, NSMCE1, CCL5, FIBP, HLA-DRB1, MT1F, MRPL16, TNFSF10, MGAT1, ENTPD1, SUSD3, CAT, ACTA2, APOBEC3C, FAAP20, GATA3, ITGAL, TBC1D10C, MANF, KIR2DL4, CCL4, PTPRCAP, CAPG, PDHB, TAP1, TOX, NME2, EEF1G, GZMB, CCND2, XAB2, GRINA, CD3G, MAST4, HLA-DPB1

Column: 262_2025_4102_MOESM1_ESM.xlsx-Supp_T1-Krishna_ACT_CD8_Stem_Like
Genes (48): FGFBP2, TSC22D3, SLCO3A1, UBE2F, DUSP2, STK38, YWHAQ, S1PR4, LITAF, PXN, LGALS3, C16orf54, PHACTR2, SPOCK2, LTB, MCUB, TRADD, RAP2B, GIMAP1, LYAR, CD55, GPR155, RASA3, PPP2R5C, SAMHD1, FCMR, DSTN, RAB29, NOSIP, CDC25B, GIMAP4, TCF7, TNFAIP3, RASGRP2, KLF2, CYTH1, GZMK, BIN1, RIPOR2, VSIR, SAMD3, CDC42SE1, ADD3, CDKN2D, IL7R, P2RY8, SH3BP5, ISG20

Column: 262_2025_4102_MOESM1_ESM.xlsx-Supp_T1-Krishna_ACT_CD8_Term_Diff
Genes (49): ASPM, CD38, AIF1, PCLAF, CDK1, CSF2, MKI67, AURKA, ENTPD1, MYBL2, XCL1, CENPF, KPNA2, CD8B, TUBA1B, UBE2S, IFI27, ZWINT, IFNG, NUSAP1, H4C3, GTSE1, CRTAM, HLA-DQA2, TOP2A, CDKN3, TYMS, CLSPN, HMMR, TNFRSF18, PCNA, IL5, TK1, FEN1, EGR1, TPX2, UBE2T, CKS1B, DUSP6, STMN1, CD69, SPC25, H2AX, CCL3, GINS2, RRM2, UBE2C, NDFIP2, TUBB

Column: 262_2025_4102_MOESM1_ESM.xlsx-Supp_T1-Li_CD8_DYS
Genes (29): HAVCR2, CTLA4, RDH10, CD7, PHLDA1, GALNT1, FAM3C, PTMS, DGKH, TNS3, ENTPD1, AKAP5, KIR2DL4, TNFRSF1B, PDCD1, LYST, CSF1, ITGAE, LAG3, SNAP47, CXCL13, CCL3, CD27, MYO7A, GBP2, TNFRSF9, RAB27A, PAG1, IFNG

Column: 262_2025_4102_MOESM1_ESM.xlsx-Supp_T1-TOX_Scott
Genes (48): CD244, ASPM, MKI67, ECT2, CENPE, PIF1, CKAP5, GTF2IRD1, MEGF11, TNFRSF8, NT5DC2, TMEM163, SCD5, FGR, ZDHHC2, KLRK1, GZMA, AVIL, SCD, ESM1, IL24, WEE1, KIF20B, FAM20A, CCR5, SH2D5, HAVCR2, TOX, MYO1E, SERPINB6, CCR2, KLRB1, ARSB, CENPF, GEN1, IL10, SAPCD2, SUV39H2, HMMR, ACSL3, KLRC1, NR2F6, ALYREF, LRRK1, EOMES, AHR, UBASH3B, PAK6

Column: 262_2025_4102_MOESM1_ESM.xlsx-Supp_T1-Grog_8EFF
Genes (20): IFITM2, CD52, ZNF683, HCST, LITAF, GZMH, CCL5, GNLY, RAP1B, IFITM3, GZMB, CST7, ITGB2, KLRD1, PRF1, GZMA, NKG7, ADGRG1, GZMM, IFITM1

Column: 262_2025_4102_MOESM1_ESM.xlsx-Supp_T1-Grog_8EM
Genes (19): CST7, CLDND1, CXCR4, GZMA, NKG7, GZMK, HLA-DRB4, DUSP2, IFNG, CCL5, CCL3, GZMM, CCL4, CD8B, CD74, HLA-A, GZMH, CD8A, DNAJB1

Column: 262_2025_4102_MOESM1_ESM.xlsx-Supp_T1-Grog_8Trm_1
Genes (19): ZFP36L2, CD8B, DUSP1, CCL4, CD7, ZNF683, CXCR4, BTG1, XCL1, CD8A, ZFP36, ANXA1, TSC22D3, FOS, XCL2, CD69, KLF6, CCL5, JUN

Column: 262_2025_4102_MOESM1_ESM.xlsx-Supp_T1-Grog_8Trm_2
Genes (18): CCL3, ZNF683, CCL4, CCL5, KLRD1, HOPX, NKG7, IFITM2, CD7, XCL2, KLRC3, KLRC4, XCL1, GZMB, TYROBP, GNLY, KLRC2, IFITM3

Column: 262_2025_4102_MOESM1_ESM.xlsx-Supp_T1-Grog_8Trm_3
Genes (20): HCST, CD8A, ZNF683, S100A4, SH3BGRL3, CORO1A, CCL4, KLRD1, GZMA, CCL5, PFN1, CCL3, NKG7, GZMB, GNLY, IFNG, GZMH, CFL1, CD74, ACTB

Column: 262_2025_4102_MOESM1_ESM.xlsx-Supp_T1-Grog_8chrom
Genes (17): ZFP36L2, KLF6, CD69, GNLY, ANXA1, CCL5, CCL4, IFNG, CXCR4, CD8A, KLRD1, HSPA1A, FOSB, HSP90AA1, IL7R, TNFAIP3, XCL1

Column: 262_2025_4102_MOESM1_ESM.xlsx-Supp_T1-Grog_8Mit
Genes (20): HMGN2, TUBA1B, HMGB2, CALM2, CRIP1, ACTB, SLC25A5, H2AZ2, DUT, PPIA, TPI1, H4C3, TUBB, GSTP1, H2AZ1, ENO1, PFN1, HMGB1, HMGN1, GAPDH

Column: 262_2025_4102_MOESM1_ESM.xlsx-Supp_T1-Grog_8KLRB1
Genes (20): PRF1, KLF2, NCR3, SPOCK2, RPL4, RPS2, EEF1A1, RPL10A, EEF1G, RPL13, IL7R, NFKBIA, GNLY, LYAR, RPLP0, KLRB1, RPL17, RPL3, GZMK, LTB

Column: 262_2025_4102_MOESM1_ESM.xlsx-Supp_T1-Oh_CD8_CD39
Genes (46): ENTPD1, ALOX5AP, NDFIP2, KLRC2, HLA-DQA1, IGFLR1, CHN1, LAYN, TIGIT, GEM, GZMB, CTLA4, SOX4, LGALS3, VCAM1, HAVCR2, KLRC1, PHLDA1, GALNT2, HLA-DRA, CD63, CD82, NAB1, RGS1, CXCR6, TNFRSF18, CARS1, FKBP1A, KRT86, CD9, TSPAN13, CD7, SNAP47, FAM3C, RBPJ, LAG3, AKAP5, CAPG, ACP5, LSP1, JAML, PLPP1, CKLF, PDCD1, CXCL13, SIRPG

Column: 262_2025_4102_MOESM1_ESM.xlsx-Supp_T1-Oh_CD8_Naive
Genes (50): NAA50, CMC1, DUSP4, DUSP2, ZNF331, GPR183, PPIL4, HLA-DQB1, CXCR4, CRTAM, RNF19A, TERF2IP, SRSF7, LYAR, CALM1, LMNA, SH2D1A, ARID5A, RGCC, CST7, WIPF1, DNAJB9, FAM177A1, GZMK, COTL1, CCR7, LDHA, TUBA4A, PIK3R1, ITM2C, CLDND1, SLBP, LYST, CD27, CREM, CD74, ISG20, CCSER2, CD44, LEPROTL1, RPL27A, OAZ1, SBDS, YPEL5, GZMM, CALM2, YBX3, LITAF, RHOH, TRAT1

Column: 262_2025_4102_MOESM1_ESM.xlsx-Supp_T1-Oh_CD8_HSP
Genes (49): ABHD3, DUSP1, TUBA1A, AHSA1, HSPA1B, KLF6, HSP90AB1, TNFSF14, RHOB, PPP1R15A, TAGAP, DNAJA1, DNAJB1, HSPD1, SERPINH1, DDIT3, DNAJB4, HSPA6, MRPL18, CCL3, HSPE1, SERTAD1, IFNG, HSP90AA1, FOS, CITED2, RGS2, HSPH1, HSPB1, CLK1, CDC42EP3, CHORDC1, DEDD2, JUN, NR4A1, FOSB, ANKRD37, BAG3, CACYBP, ZFAND2A, GADD45B, MXD1, NEU1, HSPA1A, CD69, BTG2, FKBP4, HSPA8, ATF3

Column: 262_2025_4102_MOESM1_ESM.xlsx-Supp_T1-Oh_CD8_MAIT
Genes (50): ODF2L, GPR183, NFKBIA, RORA, FAM177A1, SC5D, SPOCK2, NOP53, RPLP0, RPS12, GCHFR, CRYBG1, NDFIP1, LTB, IL7R, ZFP36, CCR7, EIF3E, FKBP11, RPL10A, VIM, RPS3A, RPL5, TPT1, RPS5, SOCS1, RPL17, EEF1A1, KLRB1, PFKFB3, NOSIP, CD55, LMNA, CCR6, RPL3, SARAF, ARL4A, IFNGR1, FTH1, RPSA, RGCC, ZFP36L2, PABPC1, STAT4, TMIGD2, RPL7, EEF1B2, RPL9, RPL10, RPL22

Column: 262_2025_4102_MOESM1_ESM.xlsx-Supp_T1-Oh_CD8_FGFBP2
Genes (50): LAIR2, C12orf75, ITGB1, ATP2B1, RNF125, PRF1, LYAR, GZMB, HOPX, NKG7, CEP78, PRSS23, EMP3, CALM1, EFHD2, CD47, SPON2, KLF3, CTSW, BHLHE40, BIN2, RAB29, C1orf21, DSTN, PLAC8, FLNA, KLRD1, TMSB10, PTPRE, IFITM2, ITGB2, CD52, FGFBP2, FCGR3A, LGALS1, MYL12A, SELPLG, CLIC3, PFN1, H1-3, GNLY, S100A4, GZMH, SAMD3, MYO1F, S1PR5, SSBP4, KLRG1, DIP2A, TLE5

Column: 262_2025_4102_MOESM1_ESM.xlsx-Supp_T1-Oh_CD8_RPL
Genes (19): RPS27, RPL13, RPS2, RPL7, RPL18A, RPL10, RPL13A, RPS3A, RPLP1, RPS19, RPL3, RPS4X, RPL34, RPL11, RPS27A, RPS6, RPL32, RPS18, RPS14

Column: 262_2025_4102_MOESM1_ESM.xlsx-Supp_T1-Oh_CD8_MITO
Genes (11): MT-ND4L, MT-CO3, MT-CYB, MT-ND3, MT-ND1, MT-ND5, MT-ND2, MT-ATP6, MT-ND4, MT-CO1, MT-CO2

Column: 262_2025_4102_MOESM1_ESM.xlsx-Supp_T1-Oh_CD8_XCL
Genes (14): XCL2, PABPC1, TMSB4X, ZFP36, BTG1, ZFP36L2, RGCC, CD52, CCL4, CD69, KLF6, CD7, XCL1, ID2

Column: 262_2025_4102_MOESM1_ESM.xlsx-Supp_T1-Oh_CD8_CM; 262_2025_4102_MOESM1_ESM.xlsx-Supp_T5-Oh_CD8_CM
Genes (50): SELENOK, EEF1B2, EZR, KTN1, SLC7A5, SKIL, RGCC, TSPYL2, GZMK, KLF2, PIK3R1, DDX21, YPEL5, MCL1, CRYBG1, RSL1D1, CCR7, SARAF, SELL, PDCD4, MT-ND2, NOP53, DUSP2, PABPC1, RPLP0, ETS1, CREM, GPR183, PDE4B, GSPT1, CHD1, MT-ND1, CD55, ARID5A, RPS12, EIF4G2, YBX3, RNF125, DDX3X, TGFB1, S1PR4, BAZ1A, RNF19A, RSL24D1, LMNA, SMCHD1, IDI1, EIF4A3, CNOT6L, FAM177A1

Column: 262_2025_4102_MOESM1_ESM.xlsx-Supp_T1-Oh_CD8_PRO
Genes (50): FBXO5, MKI67, RAD51AP1, KIFC1, UBE2C, CLSPN, PRC1, SMC2, PCLAF, CDKN3, NUF2, CENPU, CENPF, STMN1, H2AC14, NCAPG, GTSE1, CKAP2L, ASF1B, NUSAP1, UBE2T, ZWINT, CKS1B, RNASEH2A, CDC20, CENPE, RRM2, TUBB, MAD2L1, CENPW, SPC25, CDK1, TPX2, BIRC5, ASPM, SGO1, ORC6, DLGAP5, CDCA8, APOBEC3B, AURKB, TOP2A, CCNA2, MCM7, GGH, CCNB2, TK1, CCNB1, TYMS, H1-5

Column: 262_2025_4102_MOESM1_ESM.xlsx-Supp_T1-Mel_Exhaust_Tirosh
Genes (50): HSPA1B, CD8A, STAT1, CD74, HSPA1A, OGA, KLRK1, CD8B, FCMR, UBC, STAT3, TNFRSF1B, B2M, TMBIM6, UBB, PDE7B, FYN, ACTB, RGS2, SRGN, PRF1, HSPB1, COTL1, TIGIT, HLA-DRB1, HLA-DMA, HNRNPC, PTPN6, IGFLR1, LYST, IFI16, PRKCH, LAG3, VCAM1, HAVCR2, ID3, CADM1, GBP2, ATP5F1B, CD27, SNAP47, ITM2A, IL2RG, TNFRSF9, IRF8, PDCD1, TBC1D4, FCRL3, EID1, RNF19A

Column: 262_2025_4102_MOESM1_ESM.xlsx-Supp_T1-CD8_G_Feldman
Genes (34): STAT4, BTG2, EGR1, SKIL, TSC22D2, MYADM, PDE4B, LMNA, IFRD1, TCF7, TC2N, CSRNP1, FOSL2, RIPOR2, IL7R, RGCC, MGAT4A, NEU1, TSPYL2, NR4A3, PER1, PFKFB3, NR4A1, REL, PIK3R1, ZFP36L2, CD55, GPR183, FAM177A1, RGPD5, FOXP1, YPEL5, USP36, CRYBG1

Column: 262_2025_4102_MOESM1_ESM.xlsx-Supp_T1-CD8_B_Feldman
Genes (50): MTHFD1, CD38, MRPL51, NOP10, SNRPD1, SNRPE, CCL3, EPSTI1, DNPH1, IFI27L2, TRAFD1, NMI, FABP5, HAVCR2, MRPL28, GTF3C6, LGALS9, PDCD1, SKA2, MCM5, SIRPG, GSTO1, VCAM1, PCNA, ID3, RANBP1, UBE2F, FARSA, WARS1, LSM2, NDUFB3, IFI35, STMN1, CCR5, FIBP, PYCARD, PRDX3, OAS3, SNAP47, PTTG1, COX5A, CXCL13, FASLG, ACP5, RGS3, IGFLR1, ENTPD1, GOLIM4, MYO7A, CLTA

Column: 262_2025_4102_MOESM1_ESM.xlsx-Supp_T1-Exhaust_1_Feldman
Genes (50): CCNB2, GGH, RAD51, HJURP, CDC20, MELK, TK1, KNL1, NUF2, CKAP2L, CENPW, CDK1, DYNC2I2, SHCBP1, AURKB, CDC45, UBE2C, KIF2C, KIF23, SPC24, SPC25, ESCO2, CLSPN, CENPU, RAD51AP1, PLK1, TYMS, CDCA5, NCAPG, PCLAF, GINS2, CDCA8, DHFR, DTL, HMGB3, RRM2, ANLN, ORC6, TOP2A, CDCA3, KIF18B, MCM2, ASPM, TROAP, DLGAP5, PKMYT1, ASF1B, KIFC1, BIRC5, ZWINT

Column: 262_2025_4102_MOESM1_ESM.xlsx-Supp_T1-Exhaust_2_Feldman
Genes (49): MTSS1, TP53INP1, APLP2, TBC1D4, ADGRG1, TNIP3, ICOS, AHI1, KLRC2, ETV1, ZFAND2A, HAVCR2, NAB1, METRNL, HSPA4, TRPS1, CTLA4, HSPB1, ENTPD1, MYO7A, CADM1, NDFIP2, KIR2DL4, UBE2F, PMAIP1, GEM, PELI1, DUSP4, WHRN, TNFRSF18, FAM3C, PHLDA1, AFAP1L2, RDH10, HSPA1A, FKBP4, CHORDC1, BPGM, GOLIM4, DNAJA4, CXCL13, VCAM1, TGIF1, LAYN, TNFRSF9, IGFLR1, SEC14L1, PAM, HSPH1

Column: 262_2025_4102_MOESM1_ESM.xlsx-Supp_T1-Exhaust_3_Feldman
Genes (49): HAVCR2, EPSTI1, PTPN6, IFI35, MX1, PVRIG, CCR5, CD38, SNX20, TRAFD1, GIMAP5, CCL3, RPS6KA1, GIMAP6, DTX3L, IFI44L, SIT1, GBP1, GBP5, UBASH3A, IRF2, PYCARD, SNAP47, FASLG, PARP10, GIMAP7, CXCR6, XAF1, OAS2, SAMD9L, LGALS9, SH2D3C, SIRPG, IFNG, S100PBP, GBP4, PARP9, GPR174, GIMAP4, PDCD1, RAB37, RGS3, OAS3, CYTH4, ACP5, ZBP1, VAMP5, DDX60, ABI3

Column: 262_2025_4102_MOESM1_ESM.xlsx-Supp_T1-Mem_Eff_4_Feldman
Genes (50): YPEL5, ANXA1, EGR1, CSRNP1, ELL2, GPR183, CDKN1A, PBX4, SORL1, LMNA, SC5D, DENND4A, PRNP, ZC3H12A, PRMT9, OAT, SIK1, ZNF683, IQCN, ATP2B1, CHMP1B, DNAJB9, TIPARP, NR4A3, KDM6B, BCL6, NFE2L2, CD55, TSC22D2, CREM, CCR7, FOSL2, S1PR1, RALGAPA1, IL7R, PLK3, NEU1, GPR132, NR4A1, REL, TNF, SKIL, MYADM, TCF7, FAM177A1, SERTAD1, RGCC, P2RY8, GLUL, PDE4B

Column: 262_2025_4102_MOESM1_ESM.xlsx-Supp_T1-Early_Act_5_Feldman
Genes (35): SMAP2, TTN, GABARAPL1, RGPD6, SLC7A5, FAM177A1, DTHD1, NAB1, CRYBG1, RANBP2, ZFP36L2, IL6ST, TGIF1, CXCL13, DUSP4, PER1, ELL2, CEMIP2, RNF19A, FKBP5, TMEM39A, NR4A3, IQGAP2, CREM, ZNF331, CTLA4, IPCEF1, ETS1, TSPYL2, PFKFB3, DCTN6, PNRC1, PDE4D, RGPD5, CNOT6L

Column: 262_2025_4102_MOESM1_ESM.xlsx-Supp_T1-Mem_Eff_6_Feldman
Genes (26): SELL, S1PR1, LTB, TCF7, TNFAIP8, GIMAP2, SORL1, NOL4L, RIPOR2, CCR7, MGAT4A, ATM, IL7R, TC2N, A2M, TXNIP, KLRG1, PLAC8, PXN, FLT3LG, GPR183, GIMAP5, EPB41, IL16, ADD3, GRAP2

Column: 262_2025_4102_MOESM1_ESM.xlsx-Supp_T1-LCMV_PROG_EX_Miller
Genes (45): DPYSL5, CCR7, DAPL1, GCAT, FCRL1, MAGED1, DYNC2LI1, IL7R, CD22, FHIP1A, XCL1, MMP10, MORN4, ROPN1L, SHANK1, TNP2, SLC12A8, SOSTDC1, SCMH1, PAQR8, SERPINA9, BMP7, AICDA, CD83, NSG2, CPQ, ART3, TNC, HSD3B7, KIT, SLC43A1, TWIST2, IL1R2, WNT3, ID3, TUBA8, LTA, TCF7, CCR6, TNFSF11, WNT1, ITGA7, BACE2, OAF, CCSER1

Column: 262_2025_4102_MOESM1_ESM.xlsx-Supp_T1-LCMV_TERMN_EX_Miller
Genes (40): TRPC1, SPI1, WDR31, VILL, S1PR5, SERPINB1, CD200R1L, RAC3, SLC16A10, IL20RA, RIPPLY3, CDK14, ADGRG1, ENTPD1, QSER1, RAB3IL1, CD244, FCER1G, P2RY6, TYROBP, ARAP3, CSF1, GZMA, CHN2, GPAT3, RASD2, RANBP17, CHIT1, TAFA3, HTRA3, HDHD3, OSGIN1, ACOXL, TIFAB, INSC, HEYL, ATG9B, KLRB1, GLP1R, ADGRG3

Column: 262_2025_4102_MOESM1_ESM.xlsx-Supp_T1-B16_PROG_EX_Miller
Genes (48): LRIG1, SOSTDC1, LRATD1, SLAMF6, XCL1, FHIP1A, ART3, TREML2, TNFSF14, TBC1D4, OTX1, CD40LG, P2RX7, NSG2, CD22, ID3, LIF, KCNMB1, SYNPO, PLA2G4F, DTX1, TCF7, TESPA1, TNFRSF25, S1PR5, MAPK11, VAT1L, ST8SIA1, HECTD2, CXXC5, DAPL1, SH2B3, SH3BP5, KLF3, WNT10A, DHRS3, CPQ, S1PR1, TNP2, TNFSF8, SELL, AFF3, IL18, CCN1, TNFRSF13B, CD83, CCR6, CXCR5

Column: 262_2025_4102_MOESM1_ESM.xlsx-Supp_T1-B16_TERMINAL_EX_Miller
Genes (41): CCL3, CCR1, GLIS1, MGAT3, SPP1, ACOXL, DSC2, CD200R1L, FCER1G, ADGRG1, ADAM8, CDKN2A, ADGRG3, HTRA3, LTB4R, FILIP1, CALCA, UPP1, RASD2, CD244, LGI2, RASSF6, GZMB, EPDR1, CDH17, FCRL6, LTF, CHL1, LY6G5B, ENTPD1, KLHL30, CTNND2, IGSF5, IL1R2, PRPH, SERPINB9, AOAH, GZMH, LRRN4, NEB, HAVCR2

Column: 262_2025_4102_MOESM1_ESM.xlsx-Supp_T1-Grog_CD4_Trm
Genes (20): CD52, CFL1, KLRB1, VIM, COTL1, S100A4, S100A11, GAPDH, ACTG1, S100A6, RGS1, S100A10, PFN1, ACTB, ALOX5AP, LGALS1, CD99, CRIP1, SH3BGRL3, MYL6

Column: 262_2025_4102_MOESM1_ESM.xlsx-Supp_T1-Grog_CD4_RPL32
Genes (20): RPS8, RPL37, RPL32, RPS13, RPS12, RPLP0, RPL11, RPL13, RPS6, RPL18, RPS21, RPS23, RPL34, RPS19, RPL39, RPL18A, RPS18, RPL36, RPS3A, RPL29

Column: 262_2025_4102_MOESM1_ESM.xlsx-Supp_T1-Grog_CD4_TCF7
Genes (20): RPL11, RPL39, TPT1, RPL32, RPS3A, RPL5, RPS6, RPLP0, RPL34, RPS8, RPL13, RPL10, LTB, RPS18, RPL18A, RPL4, RPS12, EEF1A1, RPS5, RPS13

Column: 262_2025_4102_MOESM1_ESM.xlsx-Supp_T1-Grog_CD4_FOS
Genes (20): DUSP1, HSP90AA1, PPP1R15A, FOS, FOSB, FTH1, NFKBIA, BTG2, ZFP36, IER2, HSPA1A, TSC22D3, IL7R, EGR1, TNFAIP3, JUNB, HSPA8, DNAJB1, CD69, JUN

Column: 262_2025_4102_MOESM1_ESM.xlsx-Supp_T1-Grog_CD4_IL6ST
Genes (20): RPS8, COTL1, TNFRSF4, BATF, RPLP1, GAPDH, UCP2, LTB, TNFRSF18, FKBP5, EEF2, CD74, TIGIT, ITM2A, NR3C1, SOD1, CORO1B, IL6ST, ICOS, EEF1A1

Column: 262_2025_4102_MOESM1_ESM.xlsx-Supp_T1-Grog_Treg_1
Genes (19): IL32, UGP2, CD27, LTB, TIGIT, CARD16, GPX1, UBC, UCP2, BATF, ICOS, PIM2, TNFRSF4, ACTB, TNFRSF18, TNFRSF1B, HSPB1, S100A4, RGS1

Column: 262_2025_4102_MOESM1_ESM.xlsx-Supp_T1-Grog_Treg_2
Genes (19): TNFRSF4, IL32, S100A4, ACTB, PFN1, DNPH1, TNFRSF1B, GAPDH, CD74, ICOS, CD27, PKM, BATF, ENO1, CD7, TYMP, PRDX1, TNFRSF18, PGAM1

Column: 262_2025_4102_MOESM1_ESM.xlsx-Supp_T1-CD3_MT
Genes (17): MT-CO1, MT-ATP8, MT-ND2, CCL4, MT-CO2, MT-ND1, FOS, NR4A2, MT-ND4L, MT-ND5, MT-ND4, MT-ATP6, DUSP2, MT-ND3, CD69, MT-CYB, MT-CO3

Column: 262_2025_4102_MOESM1_ESM.xlsx-Supp_T1-Oh_CD4_CM; 262_2025_4102_MOESM1_ESM.xlsx-Supp_T5-Oh_CD4_CM
Genes (50): SH3YL1, SLC2A3, SARAF, PRXL2C, LSR, BEX2, CMTM8, PASK, PLAC8, MBP, EEF1A1, RPL3, PTGER4, ARID5A, SOCS3, RNF125, SELL, CCR7, GIMAP7, PGAP1, PTGER2, RPL30, MCUB, ANXA1, RPL10, RASGRP2, AP3M2, RPS5, SPINT2, NOP53, KLF3, RPL21, KLF2, GPR183, RPS3A, CD55, SC5D, RPS13, RPL9, LEF1, MYC, C1orf162, EEF1B2, CRYBG1, SNAPC1, SESN3, GIMAP5, RPS12, PABPC1, TCF7

Column: 262_2025_4102_MOESM1_ESM.xlsx-Supp_T1-Oh_CD4IL2RAHI
Genes (45): CARD16, IL32, EBI3, LAIR2, MZB1, SYNGR2, IL2RA, TIGIT, HTATIP2, GLRX, TNFRSF9, FOXP3, FANK1, TNFRSF4, MAGEH1, ACP5, DNPH1, LAYN, CUL9, PTP4A3, TNFRSF18, TBC1D4, OAS1, CD27, IL1R2, PKM, ZBTB32, GCNT1, CD79B, OTUD5, SAT1, HACD1, CRADD, LTB, HLF, BATF, LAPTM4B, CADM1, LTA, ADAT2, EPHX2, CTLA4, BEX3, CTSC, SOX4

Column: 262_2025_4102_MOESM1_ESM.xlsx-Supp_T1-Oh_CD4IL2RALO
Genes (45): ISG20, HLA-DQB1, TNFRSF4, RTKN2, CARD16, TNFRSF9, CFAP20, FRMD4B, CMTM7, UGP2, CD27, HPGD, MAGEH1, MRPL1, RPS27L, CAST, LAIR2, GBP2, ISG15, FANK1, LTB, HTATIP2, UBE2B, IL2RA, USP15, DUSP10, PMAIP1, ID3, HLA-DRB1, SELL, RHBDD2, GBP5, CD74, FOXP3, ICA1, IL32, TBC1D4, BATF, SAMHD1, PELI1, TIGIT, WDR74, LAYN, GLRX, SAT1

Column: 262_2025_4102_MOESM1_ESM.xlsx-Supp_T1-Oh_CD4_Activate
Genes (49): SOCS1, ANXA1, LMNA, TUBB4B, CITED2, FUS, BRD2, ZFP36, DUSP1, MYLIP, NFKBIZ, NFKBIA, PTGER4, KLF6, TNFAIP3, JUN, TAGAP, ATF3, DNAJB1, TUBA1B, TUBA1A, FOS, IER2, GADD45B, DNAJB4, JUNB, ID2, ZFP36L1, TSC22D3, NR4A2, SGK1, FOSB, BTG2, ZFP36L2, KLF2, DDX3X, SOCS3, PPP1R15A, CCNL1, CD69, CXCR4, NR4A1, RSRP1, SERTAD1, HSPA1B, DNAJA1, EGR1, TCF7, GADD45G

Column: 262_2025_4102_MOESM1_ESM.xlsx-Supp_T1-Oh_CD4_GZMB
Genes (49): CD52, CCL4, KLRD1, SLF1, SLA2, CXCR6, PRF1, CTSW, CD99, HOPX, PTMS, MAP3K8, ZEB2, GZMA, CTSD, CLIC3, GDE1, CD63, APOBEC3G, LGALS1, F2R, GZMB, DAPK2, CCL3, CHST12, C12orf75, CEBPD, SYTL2, CST7, ITGA1, PDCD1, CCL5, CSF2, OASL, FGFBP2, LMO4, BHLHE40, HAVCR2, ID2, MYO1F, GNLY, IFNG, SH3BGRL3, NBL1, GZMH, ALOX5AP, CXCL13, NKG7, LAG3

Column: 262_2025_4102_MOESM1_ESM.xlsx-Supp_T1-Oh_CD4_GZMK
Genes (50): OASL, ANXA1, GZMM, GZMH, NUCB2, CLEC2B, CMC1, CTSW, KPNA2, NKG7, CXCR4, GIMAP7, SH2D1A, SYTL3, LYAR, HLA-DPA1, GIMAP4, FOSB, GZMK, TUBA4A, IFNGR1, DUSP2, GZMA, CCL4, ITM2C, CST7, TRAT1, PIK3R1, CHI3L2, IFNG, C12orf75, IL10, CD69, SRRT, YPEL5, TC2N, CRTAM, NAA50, HLA-DPB1, GSTP1, GZMB, APOBEC3G, HCST, PRF1, SLF1, NR4A2, CCL5, CLDND1, PLAAT4, LITAF

Column: 262_2025_4102_MOESM1_ESM.xlsx-Supp_T1-Oh_CD4_TH17
Genes (49): TNFSF13B, MGAT4A, IL17A, PERP, PLIN2, CTSH, DAPK2, CA2, GYG1, ANXA5, FKBP11, TMEM167A, CAPG, ZEB2, RBPJ, JAML, ARL3, CCR6, GZMA, CD52, GPR65, CCL20, CEBPD, RBMS1, ADA, FURIN, KLRB1, LMO4, ALOX5AP, CXCR6, LGALS3, CCNG2, PDE4D, CPNE7, LPIN2, GNLY, TMIGD2, S100A4, SMCO4, RORA, TSEN54, COMMD8, ANKRD28, C1GALT1, IL4I1, SYTL2, LDLRAD4, ARHGAP18, AGPAT5

Column: 262_2025_4102_MOESM1_ESM.xlsx-Supp_T1-Oh_CD4_CXCL13
Genes (49): MFHAS1, ICA1, CD200, METTL8, ITPR1, P2RX5, POR, G0S2, RBPJ, NR3C1, BTLA, TOX, ADPRM, FABP5, IGFL2, THADA, SGK1, PGM2L1, TGIF1, GPR171, CXCL13, CHN1, FKBP5, TRABD2A, CYSLTR1, ID2, CD40LG, CPM, CH25H, AHI1, FBXO32, SMCO4, ALOX5AP, NPDC1, TSHZ2, DTHD1, CDO1, IL6ST, NAP1L4, NMB, NUDT16, RGS2, DNAJB14, TNFSF8, SESN1, IFNG, KIAA0319L, PTPN13, IRAG2

Column: 262_2025_4102_MOESM1_ESM.xlsx-Supp_T1-Oh_CD4_MITO
Genes (13): MT-CO2, MT-ND4, MT-CO3, FOS, MT-CYB, MT-ND1, MT-CO1, MT-ND5, MT-ND4L, MT-ATP6, TSC22D3, MT-ND2, MT-ND3

Column: 262_2025_4102_MOESM1_ESM.xlsx-Supp_T1-Oh_CD4_HSP
Genes (49): IL32, HSP90AA1, HSPD1, DUSP1, S100A4, NR4A1, HSPA1B, CHORDC1, TIFA, UBC, NUDC, DNAJB1, PMAIP1, LTB, SERPINH1, CCT4, HSPH1, HSPA6, BAG3, AHSA1, HSPA8, DYNLL1, MRPL18, HSPB1, DNAJA4, HSPA1A, CLK1, HSPE1, JUN, PPP1R15A, SOD1, PHLDA1, KLF6, TIGIT, UBB, CACYBP, DOK2, SAT1, ZFAND2A, TAGAP, TXNIP, PTGES3, DNAJA1, RGS2, HSP90AB1, ID3, DNAJB4, DEDD2, CARD16

Column: 262_2025_4102_MOESM1_ESM.xlsx-Supp_T1-Oh_CD4_PROLIF
Genes (50): SMC2, MKI67, TMEM106C, DNAJC9, CENPW, CENPK, ASF1B, PCLAF, MCM3, HMGB2, RRM2, CDKN3, TOP2A, DUT, RFC2, FBXO5, TUBB, BIRC5, DTYMK, BHLHE40, TUBA1B, NUSAP1, FEN1, CENPU, UBE2T, EZH2, HLA-DRA, MAD2L1, PCNA, NME1, TK1, CBX5, MCM7, CCNA2, RAD51AP1, ZWINT, CENPF, H4C3, UBE2C, CCNB2, SAE1, GGH, NUDT1, MCM5, CLSPN, CKS1B, CDK1, DEK, TYMS, STMN1

Column: 262_2025_4102_MOESM1_ESM.xlsx-Supp_T1-Oh_TIL_CD4IL2RAHI
Genes (50): HSPB1, TNFRSF18, PKM, GAPDH, HSPE1, PMAIP1, TPI1, ATP5F1E, HLA-A, SRP14, CKLF, CD74, LTB, HSP90AB1, DUSP4, HSPA1B, ALDOA, LGALS1, S100A4, HLA-B, PFN1, MYL6, DNAJB1, HLA-C, GBP2, CD27, CACYBP, HSPA1A, PSMB9, PPP1CA, ACTB, ARPC1B, OAZ1, CD3D, H3-3B, MYL12A, VAMP8, PARK7, PRR13, CTSC, TMSB10, CALM3, HSP90AA1, B2M, CD7, ENO1, IL32, CFL1, SAT1, DNPH1

Column: 262_2025_4102_MOESM1_ESM.xlsx-Supp_T1-Oh_TIL_CD4IL2RALO
Genes (48): CD74, HSP90AB1, GAPDH, HLA-DPB1, SH3BGRL3, OAZ1, IL32, HLA-A, DNAJB1, HSPE1, HERPUD1, CARD16, SERF2, B2M, DUSP4, TMSB4X, CD2, UCP2, HSPA1A, CD3D, HSPD1, ACTB, CTSC, RGS1, SRP14, TIGIT, S100A4, ARL6IP5, TMSB10, UBB, ARPC1B, MYL12A, PFN1, CD27, PMAIP1, HSPB1, SAT1, CFL1, MYL12B, HLA-DRB1, DNAJA1, CACYBP, HSP90AA1, CLIC1, PSMB9, HLA-C, MYL6, HSPA1B

Column: 262_2025_4102_MOESM1_ESM.xlsx-Supp_T1-Oh_TIL_CD4_GZMB
Genes (50): LSP1, COTL1, HSPA8, ARPC2, PSMB9, CYTIP, ALOX5AP, DNAJB1, GAPDH, RGS1, PFN1, ARPC3, S100A11, TPI1, OAZ1, ENO1, SOD1, DNPH1, EVL, RGS2, TIGIT, CKLF, HSP90AB1, LAPTM5, RBPJ, CFL1, PKM, JUN, HSPE1, MYL6, CD3D, TMSB4X, HSP90AA1, HSPB1, UBC, HSPA1A, TNFRSF18, CAPZB, CD2, CXCL13, HMGB2, SAMSN1, CXCR6, HSPA1B, ACTB, DUSP4, ACTG1, CD74, CD7, CACYBP

Column: 262_2025_4102_MOESM1_ESM.xlsx-Supp_T1-Oh_TIL_CD4_GZMK
Genes (49): DNAJB1, RGS1, B2M, RPL30, RPL23A, RPS3, CD2, PTPRCAP, PNRC1, RPL10, CD74, SRGN, RPL5, RPL6, CACYBP, IL32, GIMAP4, HSP90AB1, MT-CO2, CREM, RPS12, IL7R, CD27, TMSB4X, PABPC1, DUSP4, MYL12A, RPS21, RPSA2, HSPD1, SARAF, PFN1, HSPA1A, HSP90AA1, RNF125, NBEAL1, GZMK, ATP5F1E, SRSF2, RPL36A, CD3D, RPS6, RPS3A, HSPA1B, ACTB, RPL13A, HSPE1, MT-CYB, RPL26

Column: 262_2025_4102_MOESM1_ESM.xlsx-Supp_T1-Oliveira_EMT
Genes (37): SATB1, GPR183, TRMO, SAMD3, MBP, EPHA4, MCUB, MATK, GZMM, CD300A, AOAH, ITGA5, C1orf21, ANTXR2, GYG1, PERP, ANXA2, EEIG1, CMTM7, IFIT2, DKK3, AIM2, TCF7, S1PR1, PIK3R1, TSPAN2, AUTS2, S100A10, IL7R, ANXA1, TNFSF14, FRMD4B, P2RY8, GLUL, HLA-DQA2, LGALS3, GPR171

Column: 262_2025_4102_MOESM1_ESM.xlsx-Supp_T1-Oliveira_AAT
Genes (92): CSKMT, PPP1R10, JUN, RBKS, SESN2, INTS6, IFRD1, NFKBIZ, NR4A3, DNAJB4, FAM53C, CSRNP1, DDIT4, DEDD2, AREG, RSRP1, CCL4L2, ATF3, FOSB, BTG2, ZC3H12A, EGR1, DUSP1, ID2, NFKBIA, CD69, SERTAD1, CD55, PPP1R15A, ARRDC3, RGS16, EIF4A2, LEF1, SCML1, HSPA2, MAFF, KLF2, SGK1, JUNB, CHMP1B, DDIT3, MRPL18, MYLIP, IER2, PRMT9, TXNIP, TNF, RASGEF1B, HEXIM1, ZFAND2A, ZNF10, DNAJA1, SERPINH1, NR4A1, SC5D, TSC22D2, IFNG, ATF4, KLF10, ARRDC2, NR4A2, TIPARP, ZFP36L1, HSPA1B, SELL, GADD45B, RSRC2, TOB1, CITED2, IER3, KLF6, LRIF1, GADD45G, CLK1, SLC2A3, CCNL1, ATM, SOCS3, RASD1, CCL4, HSPA1A, SRSF7, BAG3, PIM2, ID1, FOS, HSPA6, NFKBID, CD83, DNAJB1, MYC, H2AX

Column: 262_2025_4102_MOESM1_ESM.xlsx-Supp_T1-Oliveira_Pro_Exhaust
Genes (99): GGT1, TIAM1, XCL2, FABP5, DNAJB1, SESN3, HSPA1B, GADD45G, APP, HSPE1, PRRG4, MYL6B, NR4A2, HLA-DMB, FAAH2, CD200, HLA-DQA1, CMC1, BMERB1, ELAPOR1, LANCL2, HSPA1A, GEM, PHF6, ATF3, HSPD1, ETV1, DNAJA1, PMCH, TOX, ANKRD10, MRPL18, SIT1, CAV1, PIKFYVE, CCDC141, FXYD6, LMCD1, INPP1, BEX3, XCL1, HLA-DRA, HLA-DRB1, HSPB1, CCL4L2, SERPINH1, RASSF4, ARMH1, SLK, TSHZ2, BTN2A2, CORO1B, MDFIC, CHN1, PON2, DEDD2, CD80, LPL, HIPK2, CRTAM, LHFPL6, CD74, NINJ2, SEMA4A, HLA-DPA1, CCDC6, GRAMD1A, CD70, MAL, ENC1, MS4A6A, DRAM1, CD82, TNFSF4, BLVRA, FAM3C, GNG4, INPP5F, AFAP1L2, CXCL13, HLA-DPB1, CLECL1, AIF1, HLA-DMA, GK, VCAM1, FXYD2, ZFAND2A, MAGEH1, NMB, CDKN2C, HSPH1, TOX2, RGS2, DNAJB4, ICAM1, HSPA6, BAG3, BCAT1

Column: 262_2025_4102_MOESM1_ESM.xlsx-Supp_T1-Oliveira_Prolif_T
Genes (100): CDC45, ANLN, H1-5, ESCO2, CENPH, TUBB, DEPDC1B, H1-3, MKI67, H2AC12, STMN1, CKS1B, CDC6, TYMS, RAD54L, DLGAP5, NCAPG, SKA1, H3C8, NRM, GGH, CENPN, H3C2, ARHGAP11A, CKAP2L, PKMYT1, NCAPG2, CENPE, FOXM1, KIFC1, NDC80, RAD51AP1, KIF23, CDKN3, KIF2C, CCDC34, KIF11, CDCA5, ECT2, CENPM, TK1, KNL1, SMC2, ATAD5, TCF19, CLSPN, CDK1, CDC20, ZWINT, FANCI, RRM2, BUB1, CDT1, DTL, DHFR, ASPM, CDCA8, MCM10, CDCA2, MASTL, APOBEC3B, SKA3, NUF2, GINS2, TPX2, PCLAF, TROAP, SGO1, UHRF1, ASF1B, UBE2C, CCNA2, LIG1, E2F1, MCM2, CCNB2, GTSE1, CENPU, MYBL2, NCAPH, MELK, UBE2T, CENPA, ORC6, FAM111B, CDCA3, SHCBP1, PRC1, KIF15, BIRC5, MAD2L1, BRCA2, H2AC17, RNASEH2A, AURKB, TIMELESS, DIAPH3, PHGDH, CENPW, TOP2A

Column: 262_2025_4102_MOESM1_ESM.xlsx-Supp_T1-Oliveira_TET
Genes (98): MCM5, PLSCR1, SLA2, SYNGR2, KLRC1, CMPK2, GALNT2, CADM1, TNS3, ABI3, ZBP1, AHI1, TNFRSF18, HOPX, TYMP, SLC27A2, ENTPD1, GZMB, LAYN, HAVCR2, ZBTB38, PRF1, CD200R1, MPST, IGFLR1, SNAP47, VCAM1, PDCD1, OAS1, CTSB, RIN3, OAS3, AFAP1L2, KRT86, CHPF, PTMS, CD7, SPATS2L, ACP5, ADGRG1, BATF, SYTL2, POLR1E, KIR2DL4, PLAAT4, PLPP1, ZBED2, UBE2F, ATP8B4, TNFSF4, USP18, FASLG, PACSIN2, ACOT9, CARD16, CXCR6, NKG7, NAP1L4, SLC1A4, CHST12, CCL5, CD38, CTSW, GOLIM4, CD63, HELZ2, RSAD2, TMEM9, RAB27A, LSP1, AKAP5, ITGAE, SLC2A8, MYO1E, IFIT1, CSF1, ZBTB32, HMOX1, AGPAT2, CD27, ABHD6, LAG3, TNFSF10, DUSP16, RALA, CARS1, CASP1, RDH10, GZMH, PLEKHF1, ABCB1, MTSS1, DUSP5, DNPH1, CLIC3, GIMAP6, CTLA4, NBL1

Column: 262_2025_4102_MOESM1_ESM.xlsx-Supp_T1-Oliveira_Tumor_Spec_TET
Genes (96): CRIP1, ELAPOR1, IGFLR1, RALA, CREM, VCAM1, ISG15, CHST12, ADGRG1, ACP5, CD27, SLC2A8, ZBED2, TOX2, FTH1, OASL, AKAP5, GNLY, ATP1B3, LAYN, CTLA4, PYCARD, GALNT2, TNFSF4, FAM3C, PBXIP1, HMOX1, MX1, GEM, IFIT1, ABHD6, CSF1, AFAP1L2, INPP5F, CXCR6, SNAP47, FXYD2, CD38, LSP1, CDKN2A, CCDC50, HLA-DMA, MCM5, HAVCR2, GGA2, CCL5, MYL6B, MTSS1, APOBEC3G, HIPK2, RSAD2, HOPX, ANXA1, SLC7A5, CD7, TNFSF10, CD70, PTMS, SIT1, TSHZ2, ENTPD1, SLA2, KRT86, LAG3, RDH10, PLAAT4, S100A11, PLSCR1, SRGN, CLIC3, RPS26, IFIT3, IFITM3, NUDT1, TOX, MS4A6A, TNS3, DNPH1, MYO1E, ISG20, ANXA2, PON2, SELPLG, TAGLN2, TGFB1, GZMB, CAV1, PRF1, PLPP1, LMCD1, LEPROTL1, LITAF, ARHGAP9, PDCD1, SLC1A4, GOLIM4
